Paper: PMC9872028
Gene lists read by software from the paper's tables and supplementary files (Rummagene). Names were converted to human gene symbols, whatever the organism studied; row order is not kept.

Column: fonc-12-1074469.nxml--Potassium_ion_channel
Caption: the expression and dysfunction of potassium channels are closely related to tumor progression ( **Table 1**)  Mechanism of potassium channel involved in tumor developmentKv1.3Kv1.5Kv7Kv10.1Kv11.1KCa1.1KCa3.1Kir2.1Kir2.3Kir4.2Kir6.2TREK-1TASK-1TASK-3TWIK-2
Genes (9): KCNH1 KCNH2 KCNJ4 KCNK2 KCNK3 KCNK6 KCNK9 KCNMA1 KCNN4
